Paper: PMC12408862
Gene lists read by software from the paper's tables and supplementary files (Rummagene). Names were converted to human gene symbols, whatever the organism studied; row order is not kept.

Column: OncolRes-33-61422.nxml-Table_A1-Gene
Genes (5): CFHR3, G6PD, KPNA2, PON1, SERPINE1
